Paper: PMC7801505
Source: Rummagene, which extracts columns of genes from supplementary tables. Genes are given as human symbols even where the study used another organism, and not in the table's order.

Column: 41598_2020_79781_MOESM2_ESM.txt--Human_Gene
Caption: for further analysis. Details about filtered circRNAs are available as Supplementary Data S1 and **S2**  Supplementary Data S2
Genes (1453): AAGAB, AAK1, AASS, ABCB10, ABCC1, ABCC4, ABCD3, ABHD18, ABHD2, ABL1, ACAD11, ACAP2, ACAT1, ACOT9, ACSL3, ACSL4, ACSS3, ACTR10, ACTR3, ACTR3B, ACTR6, ACVR2A, ADAM19, ADAM32, ADAM9, ADCY9, ADGRE1, ADGRE5, ADSL, AEBP2, AFF1, AFF2, AFF3, AFG3L2, AFTPH, AGBL3, AGGF1, AGK, AGO2, AGPS, AGTPBP1, AHCTF1, AHI1, AHR, AIDA, AK2, AKAP13, AKIRIN2, AKT3, ALDH9A1, ALG6, ALKBH3, ALMS1, AMBRA1, AMFR, ANKHD1, ANKIB1, ANKRD13C, ANKRD44, ANKRD46, ANO6, ANTXR2, AP1AR, AP1M1, AP1S3, AP2M1, AP3S1, AP3S2, AP4E1, APAF1, APC, APLF, APLP2, APP, APPBP2, ARB2A, ARF4, ARFGEF1, ARFGEF2, ARGLU1, ARHGAP12, ARHGAP26, ARHGAP31, ARHGAP32, ARHGAP5, ARHGEF7, ARID1A, ARID1B, ARID2, ARID4A, ARID4B, ARID5B, ARIH1, ARIH2, ARL13B, ARL14EP, ARL8B, ARMC10, ARMC8, ARNT, ARPC2, ARSB, ASAP1, ASAP2, ASB3, ASB7, ASH1L, ASH2L, ATAD1, ATAD2, ATAD2B, ATE1, ATF6, ATF7IP, ATG4C, ATL3, ATP11C, ATP2B1, ATP2C1, ATP6V0A2, ATP6V1C1, ATP8A1, ATP8B4, ATP9B, ATRN, ATRNL1, ATRX, ATXN10, ATXN2, ATXN7, AUTS2, AVL9, AXIN1, AXIN2, B3GALNT2, BABAM1, BANP, BAZ1A, BAZ2B, BBX, BCL11B, BIN2, BIRC3, BIRC6, BLTP1, BLTP3A, BLTP3B, BMP2K, BMPR2, BRAF, BRCC3, BRD1, BRD10, BRD4, BRF1, BRIP1, BRMS1L, BRWD1, BRWD3, BTBD9, BTRC, C2CD5, C5orf15, C5orf22, C6orf89, C8orf44-SGK3, CAAP1, CACUL1, CAMSAP1, CAMTA1, CAPRIN1, CAPZA1, CARHSP1, CARNMT1, CAST, CAT, CBLB, CCAR1, CCDC102A, CCDC14, CCDC149, CCDC18, CCDC30, CCDC50, CCDC6, CCDC66, CCDC69, CCDC93, CCM2, CCNB1IP1, CCNC, CCNI, CCNK, CCNY, CCSER2, CD22, CD300A, CD53, CD58, CDC123, CDC23, CDC42, CDC42SE2, CDC50A, CDC73, CDIN1, CDK13, CDK17, CDK5RAP2, CDK8, CDV3, CDYL, CELF1, CEMIP2, CENPC, CENPH, CENPK, CEP112, CEP120, CEP128, CEP162, CEP20, CEP350, CEP63, CEP70, CEP76, CEP78, CEP85L, CEP95, CEPT1, CERK, CERT1, CFAP97, CFDP1, CFLAR, CHD1, CHD2, CHD6, CHD7, CHEK2, CHIC1, CHM, CHMP3, CHMP5, CHORDC1, CHST15, CHSY1, CIITA, CIT, CLASP1, CLASP2, CLEC16A, CLIP2, CLIP4, CMTM7, CNOT6, CNOT6L, CNTLN, CNTROB, COBLL1, COG3, COG5, COG7, COIL, COLGALT1, COP1, COPB1, COPS4, CPAP, CPEB3, CPEB4, CPSF6, CREB1, CREBBP, CREBL2, CREBRF, CSNK1G1, CSNK1G3, CSNK2A1, CSPP1, CTDSPL2, CTIF, CTNNBIP1, CTPS2, CUL2, CWC22, CWF19L2, CXorf38, CYBRD1, CYFIP2, CYSTM1, DAGLB, DBF4, DBR1, DBT, DCAF1, DCAF13, DCAF17, DCAF5, DCAF6, DCAF7, DCK, DCLRE1C, DCP2, DCUN1D1, DCUN1D4, DDHD1, DDI2, DDOST, DDX10, DDX31, DDX55, DEGS1, DENND10, DENND11, DENND1A, DENND1B, DENND4A, DENND5A, DENND5B, DEPDC5, DGKH, DHRS7, DHRS9, DHX15, DHX37, DHX8, DIAPH2, DIAPH3, DIP2A, DIS3L2, DLG1, DMTF1, DMXL1, DMXL2, DNAH7, DNAJB6, DNAJC16, DNAJC27, DNM3, DNMBP, DNMT1, DNMT3A, DOCK10, DOCK5, DOCK7, DOCK8, DOP1B, DPP8, DPY19L4, DSCC1, DSE, DTD1, DTNB, DTNBP1, DTWD1, DYM, DYNC1H1, DYNC1LI1, DYNC2H1, DYRK1A, DZIP3, EAF2, ECHDC1, EEFSEC, EFCAB13, EHMT1, EIF3E, EIF3M, EIF4E3, EIF4G3, ELF1, ELF2, ELF4, ELK4, ELOC, ELP3, EMC2, EML4, ENAH, ENOPH1, EOGT, EP400, EPB41, EPB41L2, EPB41L4A, EPS15, EPSTI1, ERAP1, ERBIN, ERC1, ERGIC2, ERI3, ERO1B, ESYT2, ETS1, EVI5, EXOC4, EXOC5, EXOC6, EXOC6B, EXOSC8, EXTL3, EYA3, F13A1, FADS3, FAM114A2, FAM117B, FAM120A, FAM124A, FAM133B, FAM13B, FAM168B, FAM171A1, FAM185A, FAM228B, FANCC, FANCL, FANCM, FAR2, FARP1, FARS2, FARSA, FBXL17, FBXL20, FBXL5, FBXO11, FBXO31, FBXO38, FBXO42, FBXW11, FBXW4, FBXW7, FBXW8, FCHO1, FCHSD2, FER, FGD4, FGGY, FH, FIP1L1, FKBP5, FLI1, FLVCR2, FNBP1, FNBP1L, FNDC3A, FOXJ3, FOXK1, FOXK2, FOXN2, FOXO3, FOXP1, FRA10AC1, FRY, FRYL, FTO, FYB1, FYCO1, FYN, G2E3, G3BP1, GAB3, GAK, GALK2, GALNT1, GAPVD1, GATAD2A, GBE1, GCC2, GFM2, GFOD2, GFPT1, GGTA1, GIGYF2, GINM1, GKAP1, GLB1, GLS, GLUD1, GMCL1, GMDS, GMPS, GNAQ, GNB1, GOLGB1, GOLM2, GOLPH3, GOSR1, GPATCH2, GPBP1, GPBP1L1, GPR107, GPR137B, GRAMD4, GSE1, GSPT1, GSTCD, GTF2E2, GTF2F2, GYS1, HACD1, HACE1, HADH, HADHA, HADHB, HAPSTR1, HAUS6, HBP1, HCLS1, HDAC9, HDGFL3, HEATR1, HEATR5A, HEBP1, HECA, HELZ, HERC1, HERC2, HERC3, HERC4, HERPUD2, HIF1A, HIPK1, HIPK2, HIPK3, HLCS, HMBOX1, HMG20A, HNRNPA2B1, HNRNPC, HNRNPL, HNRNPR, HNRNPU, HOMER1, HOOK3, HP1BP3, HPS3, HPS5, HSDL2, HSPA4, HTT, HUWE1, IBTK, ICA1, IDE, IDH2, IFFO1, IFNAR1, IFRD1, IFT80, IGF1R, IKZF3, IL27RA, ILRUN, IMMP1L, INPP4B, INPP5D, INPP5F, INSR, INTS12, INTS13, INTS4, INTS6L, INTS8, IPCEF1, IPMK, IPO11, IQGAP1, IQSEC1, IRAG2, IRF2, IRF4, IST1, ITCH, ITFG1, ITGA4, ITGAL, ITK, ITPKC, ITPR2, ITSN1, IVNS1ABP, JADE1, JAK1, JAK2, JARID2, JMJD1C, KALRN, KANSL1L, KAT2B, KAT6A, KAT6B, KAT7, KATNBL1, KATNIP, KCMF1, KCNK10, KCNQ5, KCTD10, KCTD3, KCTD9, KDM1B, KDM2B, KDM4B, KDM4C, KDM5B, KDM6A, KIAA0232, KIAA0319L, KIAA0586, KIAA1958, KIDINS220, KIF27, KIF3A, KIF3B, KIF4A, KIFAP3, KIN, KLHL24, KLHL5, KLHL7, KMT2C, KMT2E, KNTC1, KPNA1, KRCC1, KRR1, KTN1, KYAT3, LARP1B, LARP4, LARP4B, LASP1, LATS2, LCOR, LCORL, LEF1, LEO1, LETMD1, LIG3, LIMS1, LIN54, LMAN2, LMNB1, LMTK2, LNPEP, LONP2, LPCAT2, LPGAT1, LRBA, LRCH3, LRIG1, LRP6, LRRC1, LRRC40, LRRC69, LRRFIP1, LRRK2, LTBP1, LUC7L2, LYN, LYST, MACF1, MACO1, MADD, MALT1, MAML2, MAML3, MAN2A1, MAP2K4, MAP3K2, MAP3K5, MAP4K4, MAPK1, MAPK14, MAPK8, MAPKAP1, MAPKAPK5, MARCHF6, MARK3, MAST2, MAST3, MAST4, MAT2B, MBD2, MBD5, MBNL1, MBNL2, MBOAT1, MBTD1, MBTPS2, MCF2L2, MCM3AP, MCTP2, MCU, MDN1, MED13, MED30, MEF2A, MEF2C, MEMO1, METTL25, METTL9, MFSD8, MGA, MGAT4A, MIA2, MIB1, MICU3, MID2, MIDEAS, MIER1, MIGA1, MILR1, MINDY3, MKLN1, MLLT3, MMD, MMUT, MNAT1, MOB1A, MOB1B, MORC3, MPHOSPH9, MRPL1, MRPL42, MRPS27, MRTFA, MSH3, MSRB3, MTBP, MTCL1, MTDH, MTFR1, MTHFD1, MTHFD1L, MTMR2, MTR, MVB12B, MYBL1, MYH9, MYO1F, MYO5A, MYO5B, MYO9A, MYO9B, MYSM1, NAA16, NAA35, NAB1, NADK2, NAF1, NAPB, NAPEPLD, NARS2, NBAS, NBEA, NBN, NCAPD3, NCAPG, NCK1, NCOA6, NCOR1, NDC1, NDE1, NDEL1, NDRG3, NDUFA10, NDUFV2, NEDD1, NEDD4, NEK1, NEK3, NEK7, NEK9, NF2, NFAM1, NFATC2, NFATC3, NFKB1, NGLY1, NIBAN1, NIPBL, NKIRAS1, NMT1, NOL4L, NOTCH2, NPAS3, NPAT, NR2C2, NR3C1, NRDC, NSD1, NSD2, NSD3, NSF, NSL1, NSRP1, NSUN6, NTAQ1, NUCB1, NUCKS1, NUP153, NUP205, NUP210, NUP35, NUP50, NUP88, NUP98, NVL, OBI1, OCIAD1, OGDH, OPHN1, ORC3, OSBPL1A, OSTF1, OTUD3, OTULIN, OTULINL, OXCT1, OXNAD1, OXR1, OXSR1, P2RX4, P4HA2, PAFAH1B1, PAK2, PALM, PALS1, PAN3, PANK2, PAPSS1, PARD3B, PARG, PARP11, PARVB, PAX5, PBRM1, PBX3, PCM1, PCNX1, PCYT1A, PDCD6IP, PDE3A, PDE3B, PDE4B, PDE5A, PDE8A, PDGFD, PDPK1, PDS5A, PDS5B, PDSS1, PEDS1-UBE2V1, PGGT1B, PHC3, PHF14, PHF20, PHF21A, PHF3, PHF8, PHIP, PHLPP1, PI4KB, PIAS1, PICALM, PIK3AP1, PIK3CA, PIK3CB, PIK3R1, PIKFYVE, PIP4K2A, PITPNB, PITPNM2, PKN2, PLAAT3, PLBD1, PLCG2, PLCL2, PLEKHA2, PLEKHA3, PLXNC1, PML, PMS2, PNPLA4, POC1B, POFUT3, POGZ, POLB, POLI, POLK, POLR3A, POLR3E, POU2F2, PPA2, PPFIA1, PPFIBP2, PPIL4, PPIP5K2, PPM1B, PPP1R13B, PPP1R21, PPP2R5A, PPP2R5C, PPP3CB, PPP3CC, PPP6R2, PPP6R3, PPT1, PRCP, PRDM11, PRDM4, PRELID3A, PREX1, PRIM2, PRKAA1, PRKAA2, PRKACB, PRKAG2, PRKCB, PRKCE, PRKD3, PRMT2, PRMT3, PRMT9, PRPF18, PRPSAP1, PRRC2B, PSEN1, PSMC6, PSMD1, PSMD14, PSPC1, PTBP3, PTGES3, PTPN11, PTPN12, PTPN4, PTPN9, PTPRA, PUM1, PUM2, PWWP2A, PXDC1, PXK, QDPR, QTMAN, QTRT1, RAB10, RAB11A, RAB11FIP1, RAB12, RAB21, RAB23, RAB28, RAB31, RAB3GAP1, RAB3IP, RAB6A, RABEP1, RABEPK, RABGAP1L, RABGGTB, RAD17, RAD23B, RAD51C, RALGAPA1, RALGAPB, RALGPS2, RANBP17, RANBP9, RAP1B, RAP1GAP2, RAPGEF1, RARA, RARS2, RASA2, RASA3, RASGEF1B, RASGRP3, RB1, RBM33, RBM39, RBM6, RBPMS, RC3H1, RCOR1, REL, RELCH, REPS2, RERE, REV1, RFTN1, RFX3, RGS10, RHBDD1, RHEB, RHOF, RHOT1, RIPK2, RLF, RLIM, RMDN2, RNF111, RNF115, RNF121, RNF13, RNF144A, RNF150, RNF169, RNF213, RNF38, RNF4, RNGTT, ROCK1, ROCK2, RPAP1, RPAP2, RPAP3, RPRD1B, RPRD2, RPS6KA1, RPS6KA3, RPS6KA5, RRAS2, RREB1, RRM2B, RSBN1, RSBN1L, RSF1, RSRC2, RSU1, RTN4, RTTN, RUFY3, SACM1L, SAE1, SAFB, SAMD4A, SAMHD1, SAMTOR, SANBR, SARNP, SART3, SATB1, SAV1, SBF2, SCAF11, SCAF8, SCAMP1, SCMH1, SCML2, SCML4, SCRN3, SDCCAG8, SEC24A, SEC62, SEC63, SECISBP2, SENP1, SENP5, SENP6, SEPTIN9, SERINC5, SERPINE2, SESN3, SESTD1, SETD2, SETD3, SETD5, SETX, SF3B1, SFMBT1, SFMBT2, SGIP1, SH3RF1, SHKBP1, SHOC2, SHPRH, SIDT1, SIMC1, SIN3A, SKAP2, SKIC3, SLAIN2, SLC10A7, SLC12A2, SLC15A4, SLC16A1, SLC20A2, SLC25A19, SLC25A26, SLC25A30, SLC25A40, SLC25A46, SLC30A7, SLC30A9, SLC35A3, SLC35B4, SLC35D2, SLC38A1, SLC38A9, SLC41A2, SLC43A2, SLC44A2, SLC4A7, SLC67A2, SLC68A1, SLC6A6, SLC71A2, SLC8A1, SLC9A6, SLC9A7, SLC9B1, SLCO4C1, SLF1, SLF2, SLK, SLTM, SMAD2, SMAD4, SMAD5, SMARCA5, SMARCC1, SMC5, SMC6, SMCHD1, SMG6, SMG7, SMPDL3A, SMYD3, SNAP47, SNRK, SNW1, SNX10, SNX13, SNX14, SNX2, SNX25, SNX27, SNX29, SNX30, SNX4, SNX8, SOCS7, SORL1, SOS2, SP3, SPAG1, SPAG9, SPATA6, SPATA7, SPECC1L, SPEN, SPG21, SPIDR, SPIRE1, SPPL2A, SPPL3, SPTLC1, SRBD1, SRGAP1, SRP54, SRPK2, SRSF11, SSBP2, SSH2, ST3GAL1, ST3GAL4, STAG1, STAM2, STAMBPL1, STARD7, STAU1, STAU2, STK10, STK17A, STK24, STK38, STK39, STK4, STRBP, STRN3, STT3B, STXBP5, STYX, SUCLG2, SUCO, SUDS3, SUMF1, SUMO1, SUPT3H, SUSD1, SUSD6, SWI5, SWT1, SYK, SYNCRIP, SYNE1, SYTL3, TAB2, TANGO6, TAPT1, TASOR2, TAX1BP1, TBC1D14, TBC1D15, TBC1D22A, TBC1D31, TBC1D5, TBC1D8, TBCD, TBCEL, TBCK, TBL1X, TCF12, TCF4, TDP1, TEC, TENT2, TENT4A, TERF1, TES, TET1, TET3, TEX10, TFB1M, TFDP2, TFRC, TGFBR2, TGFBRAP1, THADA, THAP12, THEMIS, THOC2, TIA1, TIAM1, TIPRL, TK2, TLE4, TLK1, TLK2, TM2D1, TM2D3, TM9SF3, TMCC1, TMEM131L, TMEM135, TMEM164, TMEM245, TMEM50B, TMEM62, TMEM71, TMF1, TMPO, TNFRSF21, TNIP1, TNKS2, TNPO1, TNPO3, TNRC6B, TNS3, TOM1L1, TOMM70, TOP2A, TOP2B, TOR1B, TP53BP1, TPM3, TRAPPC12, TRAPPC9, TRIM14, TRIM24, TRIM33, TRIM37, TRIP12, TRIT1, TRMT13, TRMT2B, TRPS1, TSLIG1, TSPAN3, TTBK2, TTC1, TTC13, TTC17, TTC27, TTC3, TTC7B, TUT4, TUT7, TXNDC11, TXNL1, UBA2, UBA5, UBAC2, UBAP1, UBAP2, UBAP2L, UBASH3B, UBE2D1, UBE2D2, UBE2E2, UBE2G1, UBE2H, UBE2J1, UBE2L6, UBE2Q2, UBE2R2, UBE2Z, UBE3A, UBE3C, UBE3D, UBL5, UBQLN1, UBR1, UBR2, UBR3, UBR5, UBTD2, UBXN4, UBXN7, UGGT1, UGP2, UIMC1, UMPS, UNC13B, UPF2, USO1, USP12, USP13, USP18, USP25, USP3, USP31, USP32, USP34, USP39, USP4, USP47, UTP18, UTP6, UTRN, VAPA, VAPB, VAV3, VDAC1, VIRMA, VMP1, VPS13A, VPS13B, VPS13D, VPS35, VPS35L, VPS37A, VPS50, VPS54, VPS72, VPS8, VRK1, VRK2, VTA1, VTI1A, VWA8, WAC, WAPL, WARS2, WASHC4, WASL, WDR41, WDR44, WDR48, WDR76, WNK1, WSB1, WTAP, WWC2, WWOX, XIAP, XPA, XPO1, XPO6, XPR1, XRCC4, XRN1, XRRA1, XYLT1, YAF2, YEATS2, YIPF4, YIPF5, YME1L1, YTHDC2, ZBTB10, ZBTB40, ZBTB44, ZBTB7A, ZC3H11A, ZC3H13, ZC3H6, ZC3H7A, ZC3H8, ZCCHC2, ZCCHC4, ZCCHC8, ZCWPW2, ZDHHC17, ZDHHC20, ZDHHC21, ZDHHC3, ZEB1, ZEB2, ZFAND1, ZFAT, ZFC3H1, ZFP28, ZFP30, ZFP64, ZFR, ZFX, ZFYVE16, ZMYM4, ZMYND11, ZMYND8, ZNF12, ZNF148, ZNF236, ZNF266, ZNF280D, ZNF292, ZNF317, ZNF354A, ZNF395, ZNF451, ZNF461, ZNF462, ZNF569, ZNF577, ZNF592, ZNF596, ZNF608, ZNF638, ZNF667, ZNF831, ZNF862, ZRANB3, ZRSR2, ZWILCH, ZXDC, ZYG11B, ZZZ3

Column: 41598_2020_79781_MOESM1_ESM.txt--Human_Gene
Caption: were retained for further analysis. Details about filtered circRNAs are available as Supplementary Data **S1**  Supplementary Data S1
Genes (1209): AAGAB, AAK1, AASS, ABCD3, ABHD18, ABHD2, ABL1, ACAP2, ACTR3B, ACTR6, ACVR2A, ADAM17, ADAM19, ADAM23, ADAM9, ADCY9, ADGRB3, ADGRL3, ADSL, AEBP2, AFF1, AFF2, AFG2A, AGGF1, AGK, AGPS, AGTPBP1, AHCTF1, AIDA, AK2, AKAP6, AKT3, ALCAM, ALMS1, AMBRA1, AMFR, AMN1, AMOT, ANKIB1, ANKRD13C, ANKRD39, ANKRD46, ANO10, ANO4, AP1AR, AP3S1, APBA1, APBB2, APC, APLP2, APOOL, APP, APPBP2, ARAP2, ARFGEF1, ARGLU1, ARHGAP10, ARHGAP12, ARHGAP21, ARHGAP26, ARHGAP32, ARHGAP5, ARHGEF10L, ARHGEF12, ARHGEF26, ARHGEF7, ARID1A, ARID1B, ARID2, ARIH1, ARL5A, ARL8B, ARMC10, ARMC8, ARMH4, ARNT, ARPP21, ARSB, ASAP1, ASAP2, ASB7, ASH1L, ASTN2, ATAD1, ATAD2B, ATE1, ATF6, ATF7IP, ATF7IP2, ATG2B, ATG4C, ATL1, ATL3, ATP11C, ATP2C1, ATP6V0A1, ATP8A1, ATP8A2, ATP9A, ATP9B, ATRNL1, ATXN1, ATXN10, ATXN2, ATXN7L1, AUTS2, AVL9, B3GALNT2, B3GLCT, B4GALT6, BANP, BAZ2B, BCAS3, BCLAF3, BICD1, BLTP1, BLTP3A, BLTP3B, BMPR2, BNC2, BRCC3, BRD10, BRINP1, BRINP3, BRMS1L, BTAF1, BTBD9, C1orf116, C2CD5, CABLES1, CACNA1A, CACNA1B, CADM1, CADPS2, CAMSAP1, CAMSAP2, CAP2, CARMIL1, CARNMT1, CASK, CAST, CCDC149, CCDC181, CCDC30, CCDC50, CCDC6, CCDC66, CCDC88A, CCDC93, CCNK, CCNY, CCNYL1, CCPG1, CCSER1, CCSER2, CDC23, CDC42BPA, CDC73, CDH12, CDH6, CDH7, CDH9, CDK13, CDK17, CDK5RAP2, CDK8, CDYL, CEMIP, CEMIP2, CENPC, CEP112, CEP120, CEP162, CEP20, CEP350, CEP43, CEP63, CEP70, CEP85, CEP85L, CEP95, CEPT1, CERT1, CFAP36, CFDP1, CHCHD6, CHD2, CHD5, CHD6, CHD7, CHD9, CHMP3, CHORDC1, CHP1, CHSY1, CIT, CLASP2, CLEC16A, CLIP4, CLVS1, CNKSR2, CNOT6, CNOT6L, CNTLN, CNTN1, CNTN3, CNTROB, COBL, COBLL1, COG3, COG5, COIL, COL14A1, COP1, COPB1, CPE, CPSF6, CREBL2, CREBRF, CRIM1, CSGALNACT1, CSGALNACT2, CSMD1, CSMD3, CSNK2A1, CSPP1, CTDSPL2, CTIF, CTNND2, CWC27, CWF19L2, CYFIP2, CYP2J2, DAB1, DBT, DCAF10, DCAF17, DCAF6, DCC, DCLK2, DCLRE1C, DCP2, DCUN1D1, DCUN1D4, DDHD1, DDI2, DDX10, DEGS1, DENND10, DENND11, DENND1A, DENND4A, DENND4C, DENND5B, DGKH, DGKI, DHX15, DIAPH2, DICER1, DIP2C, DIS3L2, DLG1, DLG2, DLGAP1, DMTF1, DMXL1, DMXL2, DNA2, DNAH7, DNAJB6, DNAJC16, DNAJC6, DNM3, DNMT1, DNMT3A, DOCK1, DOCK10, DOCK3, DOCK4, DOCK7, DOP1B, DPP8, DPY19L4, DST, DTWD1, DYNC1I1, DYNC2H1, DYRK1A, DZIP3, ECPAS, EEFSEC, EFCAB5, EFCAB6, EFR3B, EHBP1, EHMT1, EIF2B3, EIF4E, EIF4E3, EIF4G3, ELAPOR1, ELAVL2, ELF1, ELF2, EMC2, EOGT, EPB41, EPB41L2, EPB41L3, EPG5, EPHA3, EPHA4, EPHA6, EPHX4, EPS15, EPSTI1, ERBIN, ERC1, ERCC6, ERI3, ERO1B, ESYT2, EVA1C, EVI5, EXOC6B, EXTL3, FAM120A, FAM120C, FAM133B, FAM135A, FAM13B, FAM169A, FAM171A1, FAM171B, FAM184A, FAM185A, FAM228B, FAM81A, FANCM, FAT1, FAT3, FBXL4, FBXO11, FBXO42, FBXW4, FBXW7, FBXW8, FCHO2, FCHSD2, FGD4, FGF14, FHIT, FILIP1, FIP1L1, FLT3, FLVCR2, FMN1, FMNL2, FNBP1, FOCAD, FOXK2, FOXO3, FOXP1, FRMD3, FRMD4A, FTO, FUBP1, FYN, G2E3, G3BP1, GABRA4, GABRB1, GABRB2, GABRB3, GABRG2, GALK2, GALNT1, GALNT11, GALNTL6, GARRE1, GAS7, GBE1, GCC2, GFM1, GFM2, GFOD2, GFRA2, GIGYF2, GINM1, GKAP1, GLI3, GLIS3, GLO1, GLT1D1, GLUD1, GMPS, GNAI1, GNAQ, GNB1, GOLGA4, GOLGB1, GOLM1, GOLM2, GOSR1, GPATCH11, GPBP1, GPR137B, GRAMD4, GRIA2, GRID1, GRIK1, GRIK3, GRIP1, GRM3, GRM5, GRM7, GRM8, GRSF1, GSDME, GSK3B, GSPT1, GTF2F2, GTF2I, GUCY1A2, GXYLT1, GYS1, HACD1, HACE1, HADH, HADHA, HADHB, HAPSTR1, HCFC2, HDGFL3, HEATR5A, HECW2, HERC1, HERC2, HERC3, HERC4, HERPUD2, HIBADH, HIF1A, HIPK1, HIPK2, HIPK3, HLCS, HMG20A, HNRNPC, HNRNPU, HOMER1, HPS3, HSF2BP, HSPA4, HTR4, HTT, HUWE1, HYDIN, IBTK, ICA1, IDE, IFFO1, IFNAR1, IFT74, IFT80, IFT81, IGF1R, IL1RAP, ILDR2, ILRUN, INPP5F, INSR, INTS12, INTS4, INTS6L, IPCEF1, IPMK, IPO11, IQCB1, IQGAP1, IST1, ITCH, ITGB8, ITPKC, ITPR2, ITSN1, IVNS1ABP, JAM2, JMJD1C, KALRN, KANSL1L, KAT6B, KATNBL1, KATNIP, KCNB2, KCNH1, KCNH7, KCNN2, KCNT2, KCTD10, KCTD3, KCTD9, KDM1B, KDM4C, KDM5B, KIAA0232, KIAA0319L, KIAA0586, KIAA1549L, KIDINS220, KIF21A, KIF27, KIF3A, KIF6, KIFAP3, KLHDC1, KLHL24, KLHL25, KLHL5, KLHL7, KMT2C, KSR2, KTN1, L3MBTL3, LAMA1, LAPTM4B, LARP1B, LARP4, LARP4B, LCA5, LCORL, LEMD3, LEO1, LETMD1, LIG3, LIMCH1, LIMS1, LMBR1, LMLN, LMNB1, LMO7, LONP2, LPGAT1, LRBA, LRP6, LRRC40, LRRC49, LRRC69, LRRC7, LRRFIP1, LRRFIP2, LRRIQ1, LTBP1, LUC7L2, LYST, MACO1, MACROD2, MAGI1, MAGI2, MAP3K21, MAP3K5, MAP4K5, MAPK1, MAPK14, MAPK8, MAPKAP1, MAPKAPK5, MARCHF6, MARK3, MATCAP2, MBD2, MBD5, MBNL2, MCF2L2, MDN1, MED12L, MED30, MEF2C, MEMO1, MGA, MGAT4A, MICAL3, MICU3, MID2, MIER1, MIGA1, MINDY3, MKLN1, MLLT3, MMD, MORC3, MPHOSPH9, MRPL1, MSH3, MTCL1, MTDH, MTFR1, MTHFD1, MTHFD1L, MTHFD2L, MTMR2, MTR, MTREX, MTUS1, MVB12B, MYBL1, MYO16, MYO5A, MYO5B, MYO9A, MYO9B, MYSM1, NAA35, NAB1, NADK2, NALCN, NAP1L1, NARS2, NAV3, NBAS, NBEA, NCAM2, NCAPD3, NCKAP1, NCKAP5, NCOR1, NDE1, NDEL1, NDFIP2, NDRG3, NDST3, NECTIN3, NEDD4L, NEK1, NEK3, NELL2, NF2, NFATC2, NFIB, NFIX, NFKB1, NGLY1, NIPBL, NKIRAS1, NLGN1, NLGN4X, NMNAT2, NMT2, NNT, NOL4, NPAS3, NPAT, NR3C1, NR3C2, NRCAM, NRDC, NRG2, NRG3, NRXN1, NRXN3, NSD1, NSD2, NSD3, NSUN6, NTAQ1, NTM, NTRK2, NUCB1, NUCKS1, NUP205, NUP35, NUP98, NVL, NWD2, NXPE3, NYAP2, OBI1, ODAD2, OLFM3, OPCML, ORC2, ORC3, OSBPL1A, OTUD3, OTUD7A, OXCT1, OXR1, OXSR1, P4HA2, PAK2, PAK3, PAK5, PALM, PAM, PAMR1, PAN3, PANK2, PAPSS1, PAQR3, PARD3B, PARG, PBX1, PCCA, PCDH11X, PCLO, PCM1, PCNX1, PCNX2, PDE1C, PDE4B, PDE4DIP, PDE8A, PDE8B, PDGFD, PDHX, PDPK1, PDSS1, PDZD2, PGAP1, PGBD5, PGGT1B, PHACTR1, PHC3, PHF20, PHF21A, PHF3, PHKB, PHLDB2, PIAS1, PICALM, PIGK, PIK3C3, PIK3CA, PITPNB, PITPNM2, PKNOX2, PLCB1, PLCL1, PLCL2, PLD1, PLEKHA1, PLEKHA3, PLEKHA5, PLEKHA8, PLEKHM3, PLPP1, PLPP4, PLPPR5, PLXNA2, PLXNC1, PMS2, POFUT3, POLB, POLI, POLK, POLR3A, POLR3B, POLR3E, PPA2, PPARGC1A, PPFIA2, PPIL4, PPIP5K2, PPM1B, PPP1R13B, PPP1R9A, PPP2R2B, PPP3CA, PPP3CB, PPP3CC, PPP6R3, PPT1, PRELID3A, PRIM2, PRKAA1, PRKAA2, PRKCB, PRKCE, PRMT9, PROX1, PRPF18, PRPSAP1, PRRC2B, PSD3, PSEN1, PSMD1, PTK2, PTN, PTPN13, PTPRA, PTPRK, PTPRM, PUM1, PUM2, PUS10, PUS7, PXK, QKI, QSER1, QTMAN, QTRT1, R3HCC1L, R3HDM1, RAB12, RAB23, RAB28, RAB3GAP1, RAB6A, RABEP1, RABGAP1, RABGAP1L, RAD51C, RAD54B, RALGAPA1, RALGPS1, RALGPS2, RANBP17, RAP1B, RAP1GAP, RAPGEF5, RAPH1, RASA3, RASGEF1B, RAVER2, RB1, RBM33, RBM6, RCAN2, RERE, REV1, RFT1, RFX3, RHBDD1, RHEB, RIC3, RIF1, RILPL1, RIMS1, RIMS2, RIPK2, RLF, RMDN2, RMND5A, RNF111, RNF115, RNF128, RNF13, RNF130, RNF14, RNF144A, RNF150, RNF180, RNF38, RNF4, RNGTT, ROBO2, ROCK1, RORA, RPAP2, RPRD1B, RPRD2, RPS6KA6, RRAS2, RSF1, RTN1, RTN4, RTN4IP1, RUFY3, RUNX1T1, RXFP1, RYK, RYR2, SACS, SAE1, SAFB, SAFB2, SAMD4A, SAMHD1, SAMTOR, SANBR, SATB1, SATB2, SBF2, SCAF11, SCAF8, SCAMP1, SCMH1, SCP2, SCRN1, SCRN3, SDCCAG8, SEC14L2, SELENOI, SENP6, SERINC5, SERPINE2, SESN3, SETD3, SETD7, SF3B1, SFMBT1, SFMBT2, SFXN5, SGCE, SGIP1, SGK1, SH3D19, SH3GL3, SH3YL1, SHC3, SHISA9, SHOC2, SIK3, SIL1, SIMC1, SIN3A, SIPA1L2, SLAIN2, SLC12A2, SLC15A4, SLC1A2, SLC20A2, SLC25A16, SLC25A24, SLC25A26, SLC25A40, SLC25A46, SLC26A4, SLC2A12, SLC30A7, SLC30A9, SLC35A3, SLC41A2, SLC43A2, SLC4A10, SLC4A4, SLC4A7, SLC4A8, SLC67A2, SLC7A11, SLC8A1, SLC8A2, SLC8A3, SLC9B1, SLF2, SLK, SLTM, SLX4IP, SMAD4, SMAD5, SMAD9, SMARCA5, SMARCC1, SMC5, SMCHD1, SMPDL3A, SMYD3, SNAP91, SND1, SNRK, SNX13, SNX14, SNX25, SNX27, SNX29, SNX4, SOBP, SOCS7, SORBS1, SORCS1, SORT1, SOX6, SPAST, SPATA7, SPEN, SPG21, SPHKAP, SPIDR, SPIRE1, SPPL3, SPRED2, SRBD1, SRGAP1, SRGAP2, SRPK2, SSBP2, ST6GAL2, STAG1, STAU1, STAU2, STK10, STK38, STK39, STRBP, STRN3, STT3B, STXBP4, STXBP5, STYX, SUCLG2, SUCO, SUDS3, SUGCT, SUMO1, SUSD4, SV2B, SV2C, SYNE1, SYT1, TADA2A, TANC1, TANC2, TAPT1, TBC1D12, TBC1D14, TBC1D15, TBC1D19, TBC1D5, TBCEL, TBCK, TCF20, TCF4, TEKT3, TENM1, TENT2, TERF1, TET1, TEX10, TEX9, TF, TFRC, TGFB2, THADA, THAP4, THOC2, THSD7B, TIA1, TIAM1, TIPRL, TJP1, TK2, TLCD4, TLK1, TLK2, TM2D1, TM9SF3, TMCC1, TMEM131L, TMEM132D, TMEM135, TMEM236, TMEM245, TMEM50B, TMEM62, TMEM67, TMOD2, TMTC2, TMTC3, TNKS2, TNPO1, TNPO3, TNRC6B, TNS3, TOGARAM1, TOM1L1, TOMM70, TOP2B, TOX3, TP53BP1, TPST1, TRAPPC12, TRIM24, TRIM37, TRIO, TRIP12, TRMT13, TRPC1, TSGA10, TTBK2, TTC1, TTC13, TTC27, TTC28, TTC3, TTC39C, TTC7B, TTLL7, TUSC3, TUT4, TXNDC11, UBAC2, UBAP1, UBAP2, UBE2D1, UBE2D2, UBE2E2, UBE2J1, UBE2Q2, UBE2Z, UBE3A, UBE3D, UBE4B, UBR2, UBR3, UBR4, UBR5, UBXN2B, UBXN7, UGGT1, UGP2, UMPS, UNC5D, UNC80, UPF2, USP13, USP25, USP3, USP31, USP34, USP38, USP47, UTP18, UTP6, UTRN, UVRAG, VASH2, VAV3, VCAN, VOPP1, VPS13A, VPS13B, VPS13D, VPS35, VPS35L, VPS37A, VPS41, VPS50, VPS54, VPS72, VRK1, VRK2, VTA1, VTI1A, VWA8, WAC, WASL, WDR33, WDR37, WDR41, WDR47, WDR48, WDR7, WNK1, WNK3, WSB1, WWOX, XIAP, XPA, XPO6, XRN1, XYLT1, YAF2, YIPF4, YTHDC2, ZBTB10, ZBTB40, ZC3H11A, ZC3H13, ZC3H6, ZC3H7A, ZC3H8, ZCCHC2, ZCCHC4, ZCCHC8, ZCWPW2, ZDHHC17, ZDHHC20, ZDHHC21, ZDHHC3, ZEB1, ZER1, ZFAND1, ZFC3H1, ZFP64, ZFYVE16, ZFYVE9, ZMYM4, ZMYND11, ZMYND8, ZNF12, ZNF148, ZNF266, ZNF280D, ZNF292, ZNF317, ZNF354C, ZNF407, ZNF451, ZNF532, ZNF569, ZNF577, ZNF596, ZNF608, ZNF638, ZNF652, ZNF862, ZSWIM5, ZYG11B, ZZZ3

Column: 41598_2020_79781_MOESM5_ESM.xlsx-Sheet1-Unnamed_6
Caption: Interestingly, circRNA4960 was one of the most expressed in our cortex samples (Supplementary Table **S3**)  Supplementary Table S3
Genes (44): AASS, ADGRB1, AIDA, ANGEL2, ARPP21, CD22, DENND4A, DZIP3, EEFSEC, EIF5, ELF1, FAM120A, FAM169A, FBXW4, FGD2, GPCPD1, HOMER1, IFFO1, KCNH7, KCNN2, LIMS1, MED12L, MEF2C, NALCN, PDS5B, PHF21A, PITPNM2, PTGDR, PUM2, RAP1B, RNF4, ROCK1, SATB1, SLTM, SMC6, SMCHD1, SPIRE1, SPPL3, UBE3A, USP3, ZDHHC21, ZMYM4, ZNF532, ZNF609

Column: 41598_2020_79781_MOESM3_ESM.xlsx-Sheet1-Unnamed_6
Caption: in sheep were also screened for possible corresponding genes annotated in human (Supplementary Table **S1**)  Supplementary Table S1
Genes (58): ABCC4, ARHGAP15, ASXL1, AVEN, BPTF, CAMTA1, CCNB1IP1, CREBZF, DSE, EPHA6, EXOC4, FAM193A, GAB2, GAB3, GRM8, HDAC4, HNRNPU, HNRNPUL1, IGF1R, KRCC1, LCOR, MAML2, MARCHF8, MAST2, MCU, MED13L, MRTFA, MYO5B, NPAS3, NRXN1, PDE4B, PRKAG2, PWWP2A, RABGGTB, RAD54B, RIMS1, SACS, SENP6, SGK1, SLC25A40, SLCO3A1, SP140, SPECC1, SPSB1, TBC1D22A, TMED2, TTC28, UBL5, UGGT1, UQCRH, YAF2, ZEB1, ZNF266, ZNF451, ZNF518A, ZNF568, ZNF713, ZNF783
